Gene lists read by software from the paper's tables and supplementary files (Rummagene). Names were converted to human gene symbols, whatever the organism studied; row order is not kept.

Genes (20): DLD, ECHS1, MAOB, HAAO, ALDH9A1, ALDH7A1, OGDHL, DDC, HADHA, HADH, ACAT1, CAT, ACAT2, ALDH1B1, MAOA, ALDH3A2, OGDH, ALDH2, DLST, AOC1
Column: EC-22-0020.nxml--Gene
Caption: samples in each group was determined by SpI and yielded 10 differentially expressed proteins (**Table 2**)  Results of spectral index analysis comparing fibrotic and non-fibrotic samples. Results of spectral index (SpI) analysis comparing fibrotic and non-fibrotic samples. SpI is calculated by the abundance of spectral counts in fibrotic samples and non-fibrotic samples (MF vs non-MF) relative to the number of samples in which it is detectable. A false discovery rate (FDR) of 1% corresponded with the absolute SpI threshold of 0.60StromaACAT1ACAT2ALDH1B1ALDH2ALDH3A2ALDH7A1ALDH9A1AOC1CATDDCDLDDLSTECHS1HAAOHADHHADHAMAOAMAOBOGDHOGDHL

Paper: PMC9066570
